Paper: PMC9582275
Source: Rummagene, which extracts columns of genes from supplementary tables. Genes are given as human symbols even where the study used another organism, and not in the table's order.

Column: Table_5.xls-Table_S5-Unnamed_3
Caption: There were 589 unique target genes of tree S16L28 that were confirmed experimentally ( **Table S5**)  Click here for additional data file
Genes (584): LUC7L SIPA1L2 ALDH18A1 ENPP4 INO80D LRP6 OSBPL3 F2 ZNF827 COMT SLC4A1AP TOR1A WARS1 WDR75 SGTA BTBD3 DHX36 KIN NAPG NARS2 TXNL1 PPIA WEE1 LAMTOR3 CYCS PPP2R1A TNK1 COPS6 KIDINS220 FBXL18 IKZF4 SLC25A37 NCAPG CDC25A TRIM71 EIF3K SMAD7 CA2 EGLN2 PNP WWP2 G3BP2 AGER FYRD1 XPO1 ADK CDK6 RAD51C MEF2D TPI1 COMMD10 TRAF4 AGO1 SLC29A1 SLC10A3 NARF SLC7A1 KPNA1 PRPF8 LAMP2 SLC39A10 MRPS23 SON EFNB2 SHOC2 CASK CCNE1 FBXO28 TBP ZNF384 MRPS31 SCRN1 RTN4 PLAG1 DCAF7 NCOR2 CCT6B MOV10 USP7 TMSB10 MRPS10 SOWAHC COPS3 DNAJB4 EIF2B2 DDX21 TFAM CHTF8 PON2 TLE4 SNRPC GPAM ATF7 AFG3L2 PTPN3 AP2A1 RBM39 TPBG SYPL1 CA12 ACVR2A EZH2 MEN1 CNOT7 PLXNA1 PAPOLG MRPS14 NDUFA9 C17orf75 HEATR3 MYC EEF1G NAA15 KATNAL1 RNASEL COPS7B PTCD3 HOXC8 HSD17B8 RPL4 UTP15 ABHD2 LAMTOR5 NBR1 PEX14 ARHGAP5 FAT3 SRP19 MYH10 UFSP2 KCND3 FTL ASH1L SETD5 HARS1 ELOVL6 CYB5R1 SMAD4 RPRD2 ASCC3 SNX15 CPEB2 RACGAP1 KIF2A TOX4 GTF3C4 DDX3Y BCL2 GNAL TMEM100 PURA AURKB MRPL10 NPR3 GNB1 SYNJ1 SEC24A CDC20 RPL30 SLC25A22 MED13 PUM1 PRKAB2 DCUN1D4 RPL10 RPL12 RBL1 ZFPL1 GDAP1 PIP4P1 CENPF PPM1D CIB1 ONECUT2 DHX9 CCNC TRUB2 NAV2 RNF146 OSGEPL1 KIF14 BZW1 NAGK RB1 PLCXD2 PDIA6 ZRANB2 ABI2 NOTCH2 PABIR2 ABHD10 PHKB UTP14A ARL6IP1 MTF1 MEF2C DCUN1D5 PHEX CBL HSPBP1 HEXIM1 IRAK1 EIF3C TEFM DOCK5 MYO5A TTC1 SLC9A6 CCND2 RIMS3 CD55 QKI STK33 SDCBP SYT11 DUSP7 TRRAP THBS1 ACOT2 NOB1 IDS EXD2 NKX2-5 ATP6V1E1 SYNDIG1 ZYX UFC1 AKT3 ZNRD2 TPT1 FANCA DELE1 XPO4 DLC1 FAM168A IL6 SLC7A5 TBL3 TUBB3 FECH SELE CXorf38 TLK1 DEMA1 TPM3 MYO9A VPS4A IP6K1 SLC39A14 TRIM4 TCF3 MAPK9 TIMM13 GOLT1B KIF5B EN2 TOB1 ZNF614 ZNF506 SPRED1 KIF23 HTRA1 VAMP8 BTN3A1 TMEM43 ATP6V1B2 CCPG1 ABCB7 GPR137B PPP2R5E ATXN7L3 PSAT1 EIF4G3 ZNF638 LYPLA2 SMARCD1 SERBP1 HMGA1 MRPL40 CDCA4 BAMBI SDHAF2 LONRF2 STX4 MLLT11 NIN PACSIN3 NAA25 BFAR SND1 RPL27A MNT ITGB4 N4BP1 VCL SLC35A4 PDPR PABPC4 WBP11 STIL LRPPRC TNPO1 DNAJC2 DDX31 TRMT10C IGF2R PSMA3 PELO KCNN4 HSPA1A GSK3A ENTREP3 AK2 PPP2R5C HSP90B1 ESR1 YBX1 SMAD1 TUBG1 EIF2A ZNF622 JARID2 TERF2IP NARS1 DSP RRM2 EIF3E YARS2 NCKAP5L RABGGTB TUT1 AP2B1 STK38 DLD APP YWHAH RPS12 BYSL SPTBN2 KPNA2 LYAR DCBLD2 TSR1 AXIN2 PABIR1 HBP1 MKRN1 UBE2S NIPAL2 CIAO2B TEX15 CCT6A KAT2A MIB1 UBE4A IRS4 RUNX1T1 LIF DNAJC9 NFKB1 ALG2 CDS2 SCAF4 UBE2Z SPTLC1 E2F7 CUL4A TRAP1 RTCA PRPSAP1 BCL2L11 RPSA FTH1 MKI67 TIMM17A CCDC59 CHD4 GALNT7 ACOT8 PPP1R11 MRPS2 PPA1 PNPLA6 PIK3CA LIG4 BTG2 POTEF CDKN1A LSM10 DEPDC1 WDR3 COQ3 XPOT ZNF280C COL4A1 PLEKHM2 TMEM154 PCDHGB4 CHST6 PSD3 UBA2 DNAJC16 SRPK1 TRIM44 LSM5 MRPL1 NOS2 SLC35B3 TAF5 EEF1A1 AMPD1 KIF1A CEP55 NUP160 ACVR1B UTP25 TNPO3 EIF4G1 PHIP LMF2 ATP13A3 RAB9B ZFHX3 C9orf40 PISD GSTM4 ASPNAT ARL4C CNOT3 EOLA1 FOXO3 MSH6 AGRN FAT2 TMEM87A HARS2 LUZP1 MRPL3 CPE TOMM34 EEF2 ZBED3 SZRD1 GSK3B RPS26 TFPI WDR82 GFPT1 SLC30A1 XKR8 KIF1B VEGFA CNNM2 APEX1 E2F1 HMGA2 SLC25A5 SNRPA1 CCND1 PYGB THEM4 ASPH STXBP3 VTI1B AAAS MIS12 ABCF1 PAQR3 SFXN1 SRSF1 DHX30 BAZ1B PAK4 GEMIN4 ATXN7 FGF2 MEGF8 ARHGAP10 RRP9 RAB21 MRPL20 SEC31A CCT8 AADAT RBM12B ZNF689 LSM14A MSL3 GFM1 SNUPN TUBGCP2 MRPL12 MRPS35 NIBAN2 HSPA5 CCT3 GANAB HSPA9 GCC1 YTHDC1 SPCS3 PTEN EIF1 RAB23 BTAF1 CD274 EIF3F FASTKD2 RAB1B ICAM1 H2BC12 SLC38A2 SLC1A5 TGFBI RBM28 UGDH BCCIP NOC2L H4C15 TMCC1 RPS6KB1 RBM6 QSOX2 HELZ HSPH1 WDR18 PNN ELAC2 TTLL12 TP53 FSCN2 IARS1 FDXR C2orf42 AMOT ELP3 RPL3 RARS1 TMEM168 LAMTOR1 IRAK3 RRP15 ZBTB5 PHLDA2 INTS5 RPL7 SURF4 PSMC2 POLDIP2 TMBIM6 RPL13A AP2M1 NOP10 TTC17 PNMA2 UBN2 STEAP3 TCEA2 LATS1 ADSS2 AIDA IFT74 VIM RIOK3 DCTN5 NAPEPLD DOCK9 AHCYL2 AVL9 KCNC4 WDR46 PTPN18 SLC3A2 HSP90AA1 DNAJA2 MED12 ATOX1 NOP14 YES1 IDH3A BACE1 PDE4D UBE2V1 LAMB3

Column: Table_9.xlsx-1_0-Target_Gene
Caption: cancer progression, while others may have the exact opposite effect, suppressing cancer progression ( **Table S9**)  Click here for additional data file
Genes (17): GRB2 PTTG1 ECT2 MTSS1 PAFAH1B1 SLC2A1 ELK1 NUAK1 SERPINB2 PDCD4 PPARG HMGB1 MYC EZH2 USF1 MYCN SOX1
